Paper: PMC7413382
Source: Rummagene, which extracts columns of genes from supplementary tables. Genes are given as human symbols even where the study used another organism, and not in the table's order.

Column: 41598_2020_Article_70093.nxml--Antigen
Caption: Immediately after suspending the SVF pellet in PBS, **1**  Antibody information for FACS staining of human adipose tissueLive/deadCD45CD14CD16CD66bSiglec-8EMR1CD117
Genes (5): PTPRC, CD14, ADGRE1, CEACAM8, KIT
